Source: Rummagene, which extracts columns of genes from supplementary tables. Genes are given as human symbols even where the study used another organism, and not in the table's order.

Genes (59): LAMP5, GABRB2, NRSN1, C4A, IBSP, CCL3L3, C16orf89, TMEM200C, FFAR4, FCGBP, KRT14, DNAJC22, ALKAL1, CCL3, CCL4L1, FHAD1, WNT1, C5orf46, SP9, KRT17, POU6F2, SLC6A12, CPXM1, FOXQ1, FCGR1A, CUX2, CA7, TREM2, ZCCHC12, CCL4, WNT4, SCIN, NKX6-1, CLEC5A, ALX3, ZIC2, DCDC2, AKAP5, C4B, CXCL10, LAMC3, TMEM215, SCGB3A2, HAMP, GRP, ONECUT2, IGFL2, MAEL, UBL4B, ITIH2, DLX5, ZIC5, DAPL1, GJA3, IL21R, CCL3L1, ILDR2, SALL1, SYTL5
Column: 41598_2019_46886_MOESM2_ESM.xlsx-Sheet1-Unnamed_3
Caption: under-expressed genes in IA lesions compared with expressions in control arterial walls (Supplementary Tables **S3**)  Supplementary Table S3

Genes (275): PPP1R27, HPR, FA2H, CIDEA, FOXD3, CNTN2, GRM7, EPHA10, ENTPD2, LHX6, SMPX, CSRP3, FBXO40, RORB, CD300LG, SORCS3, SCN3B, SFRP5, GCSAML, CLDN19, HEPACAM, FLT4, USP2, GALR1, CA4, MYRFL, RPL3L, PCDH11X, BARX2, APOBEC2, NT5C1A, GPD1, C1QTNF9, CMYA5, PNMT, MYBPC2, DNASE1L3, PREX2, CHRDL1, APOB, TFF3, HBG2, ENAM, NMUR1, CXCL14, DBX2, TRDN, ZNF385B, STMN2, TRIM55, CHRND, TRIM29, ART3, TSPAN7, TNNI1, TECRL, TPO, ASB11, LMOD3, MYADML2, HMGCS2, HBA1, SCNN1B, MYOT, NCMAP, CDH19, CCL16, CXXC4, ATP2A1, SLN, GDF10, YBX2, DPT, APLNR, HOXD10, GABRA2, TNNT3, FREM2, POU3F3, HOXD3, MYH1, DCAF12L2, TTYH1, DIO3, KLHL31, PMP2, GFRA3, COBL, CPA3, TMEM233, AVPR2, CMA1, FGF16, TPSAB1, CASQ2, WNT11, STAC2, NPY5R, XKR4, CDH22, CALB2, JPH1, SLC5A7, CACNG1, XIRP2, DMRT3, GFRA2, KLHL40, CILP, TNNT1, ASIC4, LMOD2, IL1RAPL2, CLIC5, BARX1, HDC, PRRG3, TRARG1, NALF2, TAC1, GPR37L1, MAT1A, ALAS2, MYL1, VIT, DMRT2, GFRA1, KCNJ16, DSCAML1, SORCS1, ASB10, SLC8A3, CNTN4, TCAP, EXOC3L2, CNNM1, CPNE6, EFHC2, AVPR1A, PCP4L1, CTNNA3, ANGPTL7, VWC2, MS4A2, RGMA, KLHL41, FOLH1, PNCK, SCN7A, HOXD9, BCHE, PPP1R3A, CCL19, LMX1A, PLIN5, PLIN1, CHL1, NPY1R, NRAP, CYP4B1, CIDEC, TNMD, TPSB2, SEMA6A, AZGP1, SPMIP5, HSD11B2, SCN4A, COL28A1, GRIK3, SLITRK1, MYBPC1, FOXI2, CCDC178, KRT222, SCARA5, HOXD4, AQP7, FAM180B, FBP2, PTCHD1, MYOG, PRIMA1, MGAT4C, SERPINA5, CCL14, PKHD1L1, RXRG, ITLN1, MYO3A, RBP7, ELFN2, KCNH7, ANKFN1, ADRA1A, FLRT1, HBA2, AMPD1, DHRS7C, CASQ1, JSRP1, SMYD1, PPP1R1A, SRL, DCX, KCNJ3, EVPL, FAM9C, MYLK2, VSTM2A, GLYAT, RASGEF1C, CA3, HBB, SLC36A2, MYH2, NEB, PLP1, STUM, THRSP, CCL21, NCAM1, MRGPRX2, ECRG4, MYF6, MYH7, VGLL2, MYOC, IL20RA, PLD5, PCDH8, ARTN, RHAG, PITX2, CTSG, GAD1, MAS1L, TENM1, MAL, BCAS1, MMP27, ADCYAP1R1, SLC6A2, LRRTM1, MYL11, HAPLN2, ADIPOQ, ASB15, TMEM52, KCNK5, TNNC2, NWD1, NR0B1, BTNL9, PLA2G2A, RBPMS2, IP6K3, GCGR, PTPN5, CADM2, PLVAP, MAGEC3, CKM, LVRN, BRINP2, ZBTB7C, NTS, NRXN1, SEC14L5, HJV, KIF19, HPSE2, CYP19A1, PPDPFL, CYP4F12
Column: 41598_2019_46886_MOESM3_ESM.xlsx-Sheet1-Unnamed_3
Caption: in IA lesions compared with expressions in control arterial walls (Supplementary Tables S3 and **S4**)  Supplementary Table S4

Paper: PMC6637171
